Gene lists read by software from the paper's tables and supplementary files (Rummagene). Names were converted to human gene symbols, whatever the organism studied; row order is not kept.

Genes (19): ACTA2, ARG1, ARG2, B2M, BCAT1, BCAT2, G6PC1, GLDC, GLS, GLS2, GLUL, HAL, IGF1, PCK1, PCK2, PPARGC1A, RPS15, TAT, UROC1
Column: v1.xml-Table_1-Gene

Paper: PMC13159381
